Paper: PMC3184962
Gene lists read by software from the paper's tables and supplementary files (Rummagene). Names were converted to human gene symbols, whatever the organism studied; row order is not kept.

Column: pone.0025068.s005.xls-sblock14799-Human_ortholog_of_target_gene
Caption: algorithm, we predicted targets of the novel miRNAs that have a novel seed sequence (**Table S3**)  Predicted target sites for novel miRNAs described in this study. (XLS)  Click here for additional data file
Genes (357): AAK1, ACSL3, ACSL4, ADAMTS5, ADGRL1, ADGRL3, ADIPOR2, AGO1, AKAP13, ALDH1A2, ALKAL2, AMOTL1, ANKRD12, ANKRD26, ANKRD34B, ANKS1B, ANO1, ANO3, ANP32E, ANTXR2, AP3M1, AQP1, ARHGAP29, ARHGAP44, ARHGEF11, ARID1B, ARID4A, ARK2N, ARNT, ARPP19, ATAD2B, ATE1, ATF2, ATP2B1, ATP6V0C, ATP8B1, ATRX, BAIAP2, BAMBI, BCL2, BCL2L2, BCL9, BDNF, BECN1, BICRAL, BMP2, BNC2, BTF3L4, CALB1, CALHM5, CALM1, CALM3, CALML4, CAPN5, CATSPERE, CBL, CBX4, CCDC82, CCNL1, CD28, CELF2, CELSR1, CEP170, CHFR, CHST10, CHST11, CHSY1, CLOCK, CMIP, CNNM4, CNOT6L, COBLL1, COPS2, CPEB3, CPSF2, CREB3L2, CREB5, CREBBP, CRIM1, CTDSP2, CTDSPL2, CTNNBIP1, CUL5, CXCL13, CYB5D1, DAB2IP, DCAF12, DCUN1D3, DNAI7, DRAM1, E2F4, EBF3, EEA1, EIF5, ELAVL1, ELAVL2, EMX2, EN1, EN2, ENAH, ESRRG, ETNK1, EWSR1, FAM168B, FAM20B, FAM76B, FBN1, FBXO8, FCHO2, FCHSD2, FGF7, FHIP1A, FIGN, FN1, FOXD1, FOXD3, FOXK2, FOXP2, FZD1, FZD4, FZD5, GABRA4, GATA6, GDA, GDF10, GJA3, GLIS3, GMCL1, GNG2, GOLM2, GRIK2, GRM5, HBS1L, HDAC2, HEATR5A, HECTD2, HIC2, HMGB1, HNRNPA2B1, HNRNPR, HOXA1, HOXA3, HOXB3, IGF1, IGF2BP1, IKZF2, IQGAP1, IRF4, ITCH, JDP2, JMJD1C, KDM4A, KDM5B, KDM6A, KDM7A, KIAA0232, KIAA1549L, KLF12, KLHL31, KPNA3, KPNA4, KRIT1, LAMC2, LARP4, LARP4B, LMOD1, LNPK, LNX1, LPP, LRRC51, LRRC57, LRTM2, LSM14A, MAP4K4, MAPK1, MCFD2, ME1, MED14, MEIS1, MEN1, MEX3A, MEX3B, MGA, MGAT2, MGAT4A, MGAT5B, MIPOL1, MPPED2, MRPL3, MRPS30, MSRB3, MTUS1, MYCL, MYO1E, MYRIP, NAA15, NAA25, NADK, NADK2, NAMPT, NDUFB3, NHLH2, NLGN1, NME7, NOVA1, NOX1, NPAS2, NPAS3, NRN1, NTNG1, NUFIP2, NUP58, ONECUT2, PAFAH1B1, PCGF3, PCGF5, PDCD10, PDE11A, PDGFRB, PDS5B, PHC3, PHF19, PHF21B, PLEKHA2, PLPBP, PLXNA1, PNPT1, POLR3G, POU4F1, PPAT, PPIP5K1, PPP1CB, PRDM8, PRKAB2, PRRG1, PSMA8, PTAR1, PTPN20, PURG, QKI, RAB11A, RAB22A, RAG1, RANBP2, RANBP3L, RAP1GDS1, RBFOX3, RBM15, RBM3, RCBTB1, RCE1, RCOR1, REPIN1, RERE, RGL1, RGS21, RHBDL3, RIC3, RNF214, RNF44, RPGRIP1L, RPP14, SALL2, SCN3B, SDCBP, SEC14L1, SEMA3A, SEMA4D, SENP5, SETD7, SF3B1, SGMS1, SIRPA, SLA2, SLC22A3, SLC25A42, SLC33A1, SLC4A8, SLC5A3, SMAD2, SMAD6, SMAD7, SMARCA2, SMG6, SMOC1, SMPD3, SNAP23, SNAP91, SNRPF, SOCS4, SOX11, SP3, SPTSSA, SPTY2D1, SRGAP3, SRSF6, STK39, STRN3, SYCP1, SYTL4, TAL1, TBL1XR1, TCF4, TENT4B, TENT5A, TET3, TIA1, TIAM2, TLE4, TM2D1, TMED10, TMEM26, TMEM50B, TMEM67, TMEM87A, TMF1, TMIGD1, TMX1, TNS1, TOB1, TOB2, TOP1, TOX3, TPD52, TRIO, UBALD2, UBE2K, UBL3, UBQLN1, UBQLN2, UNC5D, UQCRB, USP24, USP46, USP9X, UTY, VAMP2, VAPA, VASH2, VGLL3, WASHC4, WDR5, XRCC4, ZBTB10, ZBTB4, ZBTB41, ZBTB43, ZBTB44, ZCCHC10, ZCCHC4, ZIC1, ZKSCAN1, ZMPSTE24, ZNF292, ZNF629, ZRANB1, ZSCAN31

Column: pone.0025068.s005.xls-sblock12551-Human_ortholog_of_target_gene
Genes (270): AAK1, ABRAXAS2, ACACA, ACER3, ACVR1B, ADAMTS6, ADD3, ADGRA2, ADO, ADORA2A, AFF2, AGPAT3, ALG2, AMOTL2, ANK3, ANKRD22, ANKRD52, APBA1, APPL2, AQP10, ARAP1, ARHGAP19, ARHGAP26, ARHGAP44, ARID2, ARK2C, ASPH, ATG4A, AXL, B3GNT5, BARHL1, BBC3, BCL2L11, BCL2L2, BMPR2, BSN, BTAF1, BZW1, C1QTNF1, C1orf21, C8orf58, CALCR, CALN1, CBFA2T2, CCNI, CD28, CD79A, CDC42SE1, CEP120, CHL1, CIRBP, CISH, CITED4, CLCN3, CLCN5, CMTM4, CREBL2, CRY2, CSNK1G1, CSPP1, DAGLA, DCAF17, DCP2, DLC1, DLGAP4, DLL1, DNAJB12, DNAJC5B, DPP10, DTNA, DUSP16, EBF3, EFS, ELAC1, ELL, ELP5, EML4, ENTPD6, ERC2, ESYT1, ESYT2, FAM107B, FAM117B, FAM219A, FAM78A, FAT3, FCGBP, FHIP2A, FUT9, FYB2, FZD5, GAD1, GBA2, GIT1, GPAT4, GPR88, GRINA, GRM8, GUCD1, HAS3, HEG1, HIPK2, HIRA, HMGCS1, HNF1B, HOXA5, HTATIP2, IGF2BP1, IGFBP5, IL1R1, INSIG1, IRAG1, IRF4, ITGA3, KAT6A, KAT6B, KCNAB1, KCTD21, KDM1B, KDR, KLHL3, KPNA4, LAMTOR3, LANCL3, LBH, LDAH, LHFPL2, LIMD2, LMBR1L, LMTK2, LOX, LSM14B, LY75, LYRM1, MAGI1, MATN3, MB21D2, MBD6, MBNL3, MBOAT1, MED13, METAP2, MEX3A, MIDN, MLEC, MOB1B, MRPS27, MRTFB, MTHFR, MYLK, NAIF1, NALF2, NAV2, NCOA1, NDST1, NEFM, NEGR1, NET1, NFAT5, NFIB, NFXL1, NLK, NPAT, NRP2, NTRK3, ONECUT2, OPRL1, OSBPL8, PCDH17, PCGF3, PDE4D, PEA15, PEDS1, PGGT1B, PHACTR2, PHF20, PHLPP2, PKP2, PLAG1, PPP3R1, PSAP, PSKH1, PTER, PTGFRN, PTPRD, PTPRF, PURB, RABEP1, RALA, RANBP10, RAP1A, RAP1B, RASSF7, RBM27, RBSN, REEP1, REEP2, REPS2, RER1, RETREG3, RIMS4, RNF138, RNF2, RRP8, RSBN1L, RTKN2, RUBCN, SAA4, SAMD4B, SATB2, SCML2, SCN3A, SDAD1, SECISBP2, SEMA4G, SEMA5A, SEMA6A, SERPINH1, SETD7, SH3PXD2A, SHROOM2, SKIDA1, SLC41A1, SLC7A6, SNAP91, SNCAIP, SOCS6, SPATA2, SPTLC2, SRI, SRL, SRRM4, STC2, STK38, SYS1, SZRD1, TAOK1, TBC1D22B, TCERG1, TCF7, TENM4, TENT5A, TENT5C, TMEM121B, TMEM94, TNFRSF19, TNKS, TP53INP1, TP63, TRIM9, TSC22D3, TSPAN14, U2SURP, UACA, UBALD2, UBE2D2, UBE2K, UBE2W, UBTF, USF3, USP2, USP37, WRNIP1, WTAP, ZCCHC14, ZMYM3, ZNF217, ZNF597, ZNF654, ZNF710

Column: pone.0025068.s005.xls-sblock13779-Human_ortholog_of_target_gene
Genes (132): ACSL6, ACVR2B, ADIPOR1, ADRA2A, AFAP1L1, AHCY, AKAP6, AQP1, ARFGEF3, ARID3B, ASIC1, ATOSB, ATP6V1C2, ATRNL1, ATXN7L3, BACH2, BAZ2A, CA7, CALM3, CALN1, CAMTA1, CBFA2T2, CCSER2, CHTF8, CLDN6, CNGA2, CNTN4, COA3, COPS2, CTNND1, CYB561A3, CYBRD1, CYFIP2, DCAF17, DNAJC11, DOCK3, DVL3, EIF3J, EPPIN, FAM117B, FAM53C, FBXO41, FGF1, FOXN3, FSTL4, FZD4, GLS, HNRNPL, HNRNPU, HYOU1, ISOC2, KCNA5, KIF3B, KMT2A, LDLRAD3, LHFPL3, LIMD2, LRP2BP, LRRC8A, MAP2K3, MBD1, MBD2, MBOAT2, MCHR1, MED1, MEGF8, MIDEAS, MRPS25, MS4A14, MTHFD2, MXD1, NOVA1, NSD2, NXN, PAQR4, PEA15, PEAK1, PHF23, PIK3R6, PIM2, PIP5K1A, PKHD1, PLEKHM1, PPIP5K1, PSD3, RAB5B, RALGAPB, RALGPS1, RBM3, REEP3, RERE, RFX5, RPL23A, RUFY1, SAMD10, SGSM1, SLC22A3, SMG5, SMG6, SORBS1, SPATS1, SPIRE1, SPTBN4, SPTY2D1, SRCIN1, SSR2, STIM1, STOML3, STX2, STXBP5L, SYNC, SYNPO2L, SYT6, SZRD1, TANC2, TBC1D22B, TET3, TGOLN2, THSD7B, TMX1, TRAF4, TRIM13, TSC22D3, TSHZ3, TWSG1, TYRO3, UBE2D3, ZBED4, ZKSCAN2, ZNF148, ZRANB1, ZSCAN22

Column: pone.0025068.s005.xls-sblock2797-Human_ortholog_of_target_gene
Genes (89): AFF4, AKIRIN2, ALOX15B, ARHGEF15, ARPC5, ASB8, CDK19, CLCN5, CREB5, CSNK1A1, DCP1A, DIPK2A, DUOX2, EFCAB14, ENTPD7, ERBB4, FBN1, FBXL16, FOXP2, FUT9, FXR1, GMEB2, GPAM, GPATCH2L, GPT2, HLA-DQA1, HMOX2, IGF2R, ITPR2, KCMF1, KCNMA1, KCTD6, LRRN3, MARCKS, MBNL2, METTL8, MITF, MLLT3, NEDD9, NFIC, NHLH2, NOVA1, NTNG1, PCNX1, PFN2, PGRMC2, PIK3R3, PLXNA4, PRKAA1, PRKCA, PTCH1, PTGS1, RAB5B, RAB7A, RAD23B, RASGEF1A, RBFOX3, RBM33, RCOR1, RHOBTB1, RNF111, SCRIB, SERPINB7, SHANK2, SIX4, SLC26A7, SOCS3, SP1, SPRY2, SPTLC2, SRSF1, SV2B, SYVN1, TAPT1, TEAD1, TET3, TMEM229B, TMEM243, TRMT9B, UBE2D1, UBE2Z, UTY, VCL, VPS26A, WNK1, YBX3, YME1L1, ZNF697, ZNF827

Column: pone.0025068.s005.xls-sblock8912-Human_ortholog_of_target_gene
Genes (77): ADCY6, AFDN, AMPD2, ANGEL1, ANKRD22, ANKRD34A, APBA1, ATXN7L3, BABAM2, BASP1, C2orf68, CCDC120, CELSR2, CENPU, CNP, COL19A1, CPLX1, CREBZF, CRIM1, E2F1, EDNRB, EFNB3, EGFLAM, ELAVL1, ENPP6, EYA1, FOXD2, GARRE1, GCSAM, GNAQ, GNG2, GPHN, GPR107, GSPT1, HIF1AN, HSPBP1, IRX2, KCNMA1, KREMEN1, LIN7C, MAPKBP1, MDGA1, MPP2, MYH7B, NAP1L4, NFIB, NONO, NYAP2, PBX1, PFKFB4, PLOD1, PPP1R12B, PPP1R8, PPP2R1A, PRPF40B, RAB22A, RAB30, RAI1, RIMBP2, SAMTOR, SASH1, SH3PXD2A, SLC38A1, SNX30, SORCS3, SPOCK1, SPTB, TET3, THSD7B, TMEM135, UBE3B, UNC13B, USP14, USP30, WNT4, ZNF207, ZNF747

Column: pone.0025068.s005.xls-sblock5498-Human_ortholog_of_target_gene
Genes (6): BNC2, CYRIB, HIF1AN, KHDRBS3, RNPC3, VGLL4

Column: pone.0025068.s005.xls-sblock11769-Human_ortholog_of_target_gene
Genes (68): ACAN, APTX, ARAP1, ARHGAP5, ARK2N, ATOSB, BNC2, CAPN6, CDC27, CHGA, CPEB2, CTCF, CTNND1, DLGAP2, EFNB2, EGFLAM, ELFN2, ERP44, FAM193A, FBXO24, FRMD4A, FSCN1, GALNT15, GATAD2B, HYPK, IPO9, ITCH, ITGA10, KCTD21, KDM7A, KPNA6, MAPK1, MAPKBP1, MSL2, MYH10, MYORG, NAA15, NCEH1, NEGR1, NEO1, NF1, NFIX, NME7, NRP1, PDE11A, PHF8, PLEKHO2, POPDC1, PRR11, RAB22A, RANBP10, RSPO1, RTF1, SCML1, SETDB1, SLC23A2, SPIRE1, SRCAP, SUMO2, SYN2, TAB3, TENM4, TIAL1, TNKS, TOMM20, TOP1, ZBTB7B, ZNF275

Column: pone.0025068.s005.xls-sblock9232-Human_ortholog_of_target_gene
Genes (108): ABCF2, ACTR3B, ADGRL2, ANKRD52, APBA1, API5, ASIC1, ATRN, BAGE3, BCL2L11, BCL6B, BOD1, BSN, C1QL3, C1orf21, CALML4, CCDC88A, CELF2, CIMAP1D, CLK3, COL11A1, CPLX1, CREB3L2, CREM, CRTC3, DDX3X, DDX6, DIP2C, DOCK3, DOLPP1, ECE1, EDNRB, EFCAB12, EPB41L4A, EPHA10, FMNL3, GGT7, GIGYF2, GIT1, GLIS3, GRIK3, GRK3, HDHD2, HNRNPDL, ICE1, IKZF4, IP6K1, JADE1, JADE3, MAMLD1, MARCKSL1, MDGA1, METTL8, MSL2, MTF1, NECAB1, NEO1, NFIX, NNAT, NR3C2, NRXN2, NXN, ORC2, OTUD7B, PARP16, PCDH17, PCGF5, PLAGL2, PPP2R1A, RAP1GAP2, RAPH1, RGS4, RHO, RND2, RNF2, SASH1, SERF2, SH3PXD2A, SHB, SIK2, SLC23A2, SLC2A4, SNCB, SPEN, SRC, STX17, SYNGR1, SYNGR3, SYT3, TANC2, TBL1XR1, TCF4, TFDP1, TGFBR2, TIMM50, TLN2, TMEM260, TNRC6B, TRIM63, UBAP1, UBFD1, WDR37, WDR43, XPO4, ZBTB34, ZBTB41, ZC2HC1C, ZNF385C

Column: pone.0025068.s005.xls-sblock14798-Human_ortholog_of_target_gene
Genes (495): AAK1, ABCC5, ABHD13, ABL1, ABL2, ABLIM3, ABR, ACSL3, ACTR10, ACTR3, ADAMTSL1, ADCY7, ADGRG6, ADRA2B, AEBP2, AFF4, AKAP6, AMELX, AMOT, ANAPC16, ANKFY1, ANKRD52, ANO1, APPBP2, AQP1, AREG, ARFGEF1, ARHGAP21, ARHGEF3, ARID1B, ARK2C, ARL2BP, ARL4C, ARL6IP1, ARPP19, ARSB, ASPA, ASXL1, ATAD2, ATG13, ATP11B, ATP8B2, ATRX, ATXN7L3, BACH2, BASP1, BBC3, BCL11A, BCL11B, BCOR, BDNF, BEND4, BICRA, BIRC6, BLTP3A, BMPR2, BNC2, BNIP3, BOLL, BRSK1, C3orf70, CACNA1C, CADM1, CALD1, CALM3, CAMK2N1, CAMSAP2, CAPRIN1, CCDC117, CCPG1, CDC42SE1, CDCA5, CDH10, CDK5R1, CDK6, CELF2, CELF4, CELSR2, CELSR3, CHD3, CHD7, CHST1, CILK1, CISH, CLASP2, CLINT1, CLIP1, CNEP1R1, CNR1, CNTN2, CNTNAP2, COL4A3, CPEB2, CPSF6, CRIPT, CS, CSMD1, CTTN, CUL1, CUL3, CUL4B, CUX2, CYLD, DAB2, DAB2IP, DAGLA, DAZAP2, DCAF16, DCAF5, DCAF7, DGAT2, DGCR2, DHRS3, DLX1, DLX6, DNAJA2, DNAJA3, DNM1, DORIP1, DPP10, DPYSL3, DUSP4, DYNC2I1, E2F7, EBF1, EHD1, EHMT1, EID1, EIF2S2, EIF4H, ELAVL1, EMC6, ENAH, EPS15L1, ERF, ERICH3, ETNK1, ETV1, ETV5, EZR, FAM117B, FAM120C, FAM43A, FAXC, FBXO45, FBXW7, FNDC3B, FOXG1, FOXN3, FOXP1, FOXP2, GABRA4, GABRB2, GALNT7, GAS7, GDF6, GDI2, GJC1, GLI3, GLYR1, GNG4, GOLT1B, GPHN, GPR155, GPR88, GRAMD2A, GRIK3, GRSF1, GTF2I, H1-0, H3-3B, HAPSTR1, HEG1, HELZ, HIPK2, HMG20A, HMGB1, HMGXB4, HNRNPA1, HNRNPH3, HOXA3, HOXC10, HS3ST1, HSDL2, ID3, IFI44, IGF1R, IGF2BP2, IKZF2, IL20RA, INCA1, INHBB, IRF2BPL, IRX1, ITGA10, JAG1, KALRN, KAT7, KATNBL1, KCNJ14, KDM6A, KDM7A, KHDRBS3, KIAA1217, KIF5C, KLC2, KLF12, KLHL21, KMT2A, KMT2C, KMT2E, KPNA6, LAMP2, LARP4, LAYN, LBX1, LEF1, LEMD3, LHFPL2, LHFPL3, LHFPL4, LIN54, LIX1L, LMO1, LRBA, LRFN5, LRRN3, LSM14B, LTB4R, LUC7L3, MAF, MALT1, MAMLD1, MAP3K1, MAP3K8, MAP4K4, MAP4K5, MAPRE1, MBNL1, MEA1, MED1, MIB1, MIDEAS, MINAR1, MIP, MLLT10, MLYCD, MMP13, MMP15, MON2, MPZ, MRPL45, MTA2, MTMR6, MYCN, MYT1, N4BP1, NCDN, NCOR1, NDFIP1, NEO1, NFAT5, NKTR, NR2F2, NRBP2, NRF1, NRIP1, NSD2, NTRK2, NUDCD1, NUFIP2, NUP153, NUP160, OCRL, OGT, ONECUT2, OTUD4, PADI3, PAK5, PALM2AKAP2, PANK1, PAQR3, PARD6B, PATZ1, PBX3, PCBP1, PCBP2, PCDH10, PCDH11X, PCDH11Y, PCF11, PCGF5, PCLO, PDE7B, PDS5B, PDYN, PEDS1, PFKFB2, PFKFB3, PHF12, PHF13, PHF20, PHF8, PHOX2B, PICALM, PIP5K1A, PLEKHH1, PLPP3, PMEPA1, PNN, POLH, POLR2B, POU4F2, PPARGC1A, PPIA, PPM1A, PPM1B, PPP1CB, PPP1R12B, PPP2CB, PPP2R1B, PPP2R5C, PPP2R5E, PPP3CA, PPP3CB, PRICKLE4, PRKD3, PROK2, PRPF18, PRPF40A, PSD3, PSME3, PTAR1, PTEN, PTP4A1, PTPRJ, PTPRM, PXDN, RAB11FIP2, RAB14, RAB18, RAB35, RAB40B, RAB5C, RAB7A, RAC1, RALGAPA1, RALGAPB, RAP2C, RB1CC1, RBFOX1, RBFOX3, RBM15B, RC3H1, RCC2, RFX4, RHBDL3, RHOA, RIMS4, RNF141, RNF144A, RNF2, RNF44, RNF8, RNMT, ROBO2, RPGR, RPL7A, RPS6KA3, RUNX1, RYBP, SALL2, SASH1, SCD, SEC14L1, SEC24C, SEC62, SEMA3E, SENP7, SERPINE2, SHANK2, SIAH1, SINHCAF, SLAIN2, SLC23A2, SLC30A7, SLC35E1, SLC39A14, SLC39A9, SLC3A1, SLC4A4, SLC5A3, SLC8A2, SLITRK3, SLTM, SMPD3, SNX2, SOCS5, SORCS1, SORT1, SOX2, SOX4, SOX8, SOX9, SPACA9, SPIN1, SPRING1, SPTLC3, SRSF1, SRSF2, SRSF7, SS18, SS18L1, STAG1, STC2, STK24, STRBP, SUPT16H, SYCE2, SYDE2, SZRD1, TADA1, TANC2, TARDBP, TCF4, TCF7L1, TDO2, TENT4A, TERF2, TGFA, TGFBR1, THAP11, THNSL1, TIPRL, TMEFF2, TMEM170B, TMEM185A, TNRC6B, TP53INP1, TRAPPC10, TRIM59, TRPS1, TSC22D3, TXNRD1, UBE2G1, UBL3, UBP1, UBR5, UBR7, UNK, USP33, USP34, USP7, UTY, VAPB, VCL, VGLL3, VMP1, VSX2, WASL, WDR33, WNT5A, WRNIP1, WWC2, WWP1, XIAP, XYLT1, YKT6, YPEL3, YWHAG, ZBTB14, ZBTB38, ZBTB44, ZBTB47, ZBTB7B, ZC3H6, ZEB2, ZFAND3, ZFHX3, ZFHX4, ZFP3, ZFX, ZNF146, ZNF148, ZNF207, ZNF217, ZNF362, ZNF516, ZNF574, ZNF609, ZNF827, ZNRF1, ZNRF3, ZRANB2, ZSWIM5

Column: pone.0025068.s005.xls-sblock1374-Human_ortholog_of_target_gene
Genes (250): ACTN1, ACVR2B, ADAMTS6, AGAP1, AGBL5, AKAP11, AKAP6, ALDH1A2, ALPK3, ANGPTL1, ANK1, ANKRD17, ANKS1B, ANO6, APH1B, API5, AQP4, ARL5A, ASCL4, ASTN1, ATL2, ATP1B4, ATP5MC3, ATP8B1, ATP8B2, AZIN1, BLTP3A, BMPR2, BNC2, BTN2A2, C18orf54, C1orf21, C20orf204, CAB39, CAMK2D, CBFA2T3, CCPG1, CDAN1, CDK14, CDKN2D, CEBPD, CELF3, CELF4, CELSR2, CEMIP, CHRNB2, CHURC1, CILK1, CNBP, CNTN2, CNTRL, COMMD3, CPEB2, CPSF6, CRACDL, CREBBP, CSNK1G1, CTBP2, CXCR5, CXorf38, CYSLTR2, CYTH1, DAPP1, DCAF10, DCAF5, DCAF7, DIS3, DLX5, DONSON, DPYSL2, EDEM1, EDNRB, EEF1A2, EID1, ENTPD3, ERBB4, FAIM2, FAM168B, FBXL16, FBXW7, FCRL1, FGF18, FHIP2B, FLNA, FOXJ2, FOXO3, FXR1, FZD1, FZD4, GALNT10, GDE1, GIGYF2, GLIS2, GLP1R, GOLGA4, GTPBP2, HMGN1, HMGXB4, HNRNPU, HRG, HTATIP2, HYCC2, ID1, IGDCC3, IGF2BP2, IGFBP4, IKZF1, IL15, IL1RAPL1, ILRUN, IP6K1, ISL1, JAG1, JPH2, KCMF1, KCTD10, KDM5C, KDM6B, KIF21B, LAMP2, LIN28A, LRIG1, LUZP1, MACO1, MACROD2, MAEA, MAPRE1, MAZ, MEN1, MEX3A, MGLL, MICOS10, MLX, MMP16, MNMIP1, MOB3C, MRAS, MRPL17, MYBBP1A, NDRG2, NDRG4, NEUROD2, NEUROD6, NPM1, NRGN, NRXN2, NUDCD3, NUFIP2, OMA1, OSBP, PABPN1, PAPPA, PBX1, PCNX1, PDCL, PDYN, PHB1, PHF13, PIGM, PIGX, PKNOX2, PLEKHA6, POMT2, POP4, POU2F2, PPFIBP1, PPM1H, PPP1R16B, PPP1R3D, PPP3R2, PRDM16, PRELP, PTCD3, PTGFRN, PTPRJ, QTMAN, RAB33B, RAB6B, RAP2C, RARG, RASAL2, RBFOX1, RBFOX2, RBM15, RBM41, RBM7, RETSAT, RIMS2, RND3, RSU1, SCML1, SCO1, SDC2, SENP6, SETD3, SH3PXD2A, SHOC2, SHOX2, SLC12A2, SLC25A23, SLC25A53, SLC43A1, SLC6A1, SLC8A1, SLC9A2, SMG1, SOX11, SPN, STAG2, STK35, STK38L, STXBP5L, SYNGR1, TBC1D5, TCEAL7, TCEAL8, TCTA, TEAD1, TENM1, TFAP2B, TLK2, TM9SF4, TMEM183A, TMEM184B, TNKS, TNPO1, TNS1, TP53INP2, TPRG1, TRAPPC11, TUB, UBE3D, USP34, VASP, VAV2, VCL, VDR, VGF, VTI1A, WSCD2, XPO4, ZIC2, ZIC4, ZNF324B, ZNF395, ZNF521, ZNF618, ZNF704, ZNF800, ZPLD1

Column: pone.0025068.s005.xls-sblock3986-Human_ortholog_of_target_gene
Genes (78): ADGRL1, ANK1, ARB2A, ARIH1, AVIL, BAHCC1, BEND3, BRWD1, BSN, CABLES1, CAMK2D, CAMK2N1, CCNL2, CDC14B, CDC27, CENPB, CIBAR2, CNNM1, CRY2, CSMD3, DCLK1, DLG2, DMD, EMSY, ERAP1, FARP1, GGA2, GRIK3, HOXD9, IKZF2, INSYN2A, IPO8, IQGAP1, KBTBD12, KDM2A, KIF5B, LCOR, LIF, LUZP1, MED1, METAP1, NALF2, NAP1L4, NR4A2, NSD2, PAPPA, PCDH7, PCMTD1, PLEKHG6, PPP1R15B, PTCH1, PTDSS1, PTPRD, RAB11FIP4, RAP2B, RBFOX1, RCOR1, SAMD12, SAMTOR, SAR1A, SCN1A, SFXN5, SH3PXD2A, SLC12A5, SLC32A1, SLC5A3, SRSF2, TRAF3, UNK, USP15, USP7, UTP25, VAPA, WSCD1, ZHX2, ZNF618, ZNF704, ZNF827
